Paper: PMC11910986
Gene lists read by software from the paper's tables and supplementary files (Rummagene). Names were converted to human gene symbols, whatever the organism studied; row order is not kept.

Column: 41587_2024_2316_MOESM3_ESM.xlsx-Table_S5_Kidney_IMC_panel-Antigen
Genes (12): NES NPHS1 CALB1 ATP1A1 AGMAT VIM COL1A1 FN1 PECAM1 PTPRC UMOD REN
